Gene lists read by software from the paper's tables and supplementary files (Rummagene). Names were converted to human gene symbols, whatever the organism studied; row order is not kept.

Genes (25): COL4A5, EMC7, RPL27, PPP1R14A, SCN9A, TCF21, SOX2, LOC728392, FOXF1, KLF4, CORIN, HOXB6, ALDH1A1, PSMB4, CD44, ISL1, ZNF804A, VCAM1, ACTB, TERT, CHRM2, NPTX1, NANOG, LRAT, GAPDH
Column: 13287_2024_3963_MOESM2_ESM.xlsx-Table_S2-Table_S2_Primers_used_in_RT-qPCR

Paper: PMC11463112
